Source: Rummagene, which extracts columns of genes from supplementary tables. Genes are given as human symbols even where the study used another organism, and not in the table's order.

Genes (56): BCL6, CCL2, CCR7, CCR8, CD163, CD19, CD1C, CD2, CD3D, CD3E, CD68, CD79A, CD86, CD8A, CD8B, CEACAM8, CSF1R, CTLA4, FOXP3, GATA3, GZMB, HAVCR2, HLA-DPA1, HLA-DPB1, HLA-DQB1, HLA-DRA, IFNA1, IL10, IL13, IL17A, IL21, IRF5, ISYNA1, ITGAM, ITGAX, KIR2DL1, KIR2DL3, KIR2DL4, KIR2DS4, KIR3DL1, KIR3DL2, KIR3DL3, LAG3, MS4A4A, NRP1, PTGS2, STAT1, STAT3, STAT4, STAT5A, STAT5B, STAT6, TBX21, TGFB1, TNF, VSIG4
Column: DataSheet_1.docx-2-Gene_markers
Caption: breast (25) and Karnoub’s breast (26) in the Oncomine database showed the same trend (**Supplementary Figures S1A–C**)  Click here for additional data file

Genes (10): CCR7, CCR8, CD68, CD86, CTLA4, IL10, STAT1, STAT5B, STAT6, TBX21
Column: DataSheet_1.docx-3-Gene_markers
Caption: breast (25) and Karnoub’s breast (26) in the Oncomine database showed the same trend (**Supplementary Figures S1A–C**)  Click here for additional data file

Paper: PMC8435794
